Paper: PMC8099484
Gene lists read by software from the paper's tables and supplementary files (Rummagene). Names were converted to human gene symbols, whatever the organism studied; row order is not kept.

Column: mmc2.xlsx-S2-Table-S2_Spearman_correlation_analysis_of_the_20_DNA_methylation_modification_regulators
Caption: regulators in GC, we collected 1,619 patients with survival information from eight independent cohorts (**Table S1**)  Document S2. Tables S1–S9
Genes (19): MBD3, MBD2, TET3, MBD4, DNMT3B, MECP2, TET2, ZBTB33, ZBTB38, UNG, UHRF1, DNMT3A, UHRF2, NTHL1, TDG, SMUG1, TET1, ZBTB4, MBD1

Column: mmc2.xlsx-S2-Unnamed_1
Caption: regulators in GC, we collected 1,619 patients with survival information from eight independent cohorts (**Table S1**)  Document S2. Tables S1–S9
Genes (18): MECP2, ZBTB33, TDG, SMUG1, UNG, DNMT1, MBD2, NTHL1, DNMT3A, ZBTB4, MBD4, MBD1, UHRF1, UHRF2, DNMT3B, ZBTB38, TET1, MBD3

Column: mmc2.xlsx-S5-Unnamed_1
Caption: regulators in GC, we collected 1,619 patients with survival information from eight independent cohorts (**Table S1**)  Document S2. Tables S1–S9
Genes (118): LAIR1, ACTG2, HLA-DQB1, SOX17, CD28, SOX18, HLA-DPA1, TNS1, CLDN3, LAG3, SOX9, ZEB1, ROR2, TAP1, TWIST2, CD40, HAVCR2, ACTA2, TGFBI, IGFBP3, HLA-DRB1, GATA6, TNFRSF25, HLA-A, PDCD1LG2, CXCL10, CD226, B2M, CCN2, BTLA, ICOS, LGALS9, HLA-DOA, HSPB1, AXL, CTLA4, TEK, TNFSF18, TNFSF4, CXCL9, ADAM19, HLA-DOB, TNFRSF9, CLDN4, HLA-E, TWIST1, FOXF1, COL4A1, TNFSF9, VIM, HLA-DQA2, SEMA7A, MX2, GZMB, HLA-DRA, AHR, TAP2, TNFSF14, CDH5, CD40LG, TPM1, CLDN7, FAP, HLA-F, IFNG, IRF7, TNFSF8, HLA-DMA, CNN1, ICOSLG, ZEB2, SH3PXD2A, TNFRSF4, CTPS1, CD70, HLA-DQA1, HLA-DRB5, HLA-DMB, PDCD1, TNFRSF8, HLA-DQB2, ISG20, NECTIN3, TNFRSF18, TBX21, TIGIT, ADAM12, TNFSF15, CD8A, WNT5A, FSTL3, CDH1, GPR146, VSIR, TAGLN, IFIT2, SELP, CD2, HLA-B, CD160, SLAMF1, PXDC1, RFLNB, IFIT3, LOXL2, IFIT1, MX1, GZMA, PRF1, DDX4, TNFSF10, RSAD2, CD58, HLA-DPB1, HLA-C, CD274, CD27, CD244

Column: mmc2.xlsx-S6-Table-S6_Prognostic_analysis_of_859_DNA_methylation-related_genes_using_a_univariate_Cox_regression_model
Caption: regulators in GC, we collected 1,619 patients with survival information from eight independent cohorts (**Table S1**)  Document S2. Tables S1–S9
Genes (847): DENR, CD180, FAM78A, POLR3GL, TMPO, PUS7, GGH, NDUFAF6, POLR3G, BLM, FLAD1, SPIN3, ESYT2, SLC4A1AP, HTR2B, TMEM185B, DDX56, GAB3, EIF3B, LSP1, NKD2, AAR2, CYTH1, SLC2A8, DHRS13, DHX16, RPAP3, RNF8, FLI1, UHRF1, FHL2, C1QBP, UCKL1, UBA2, SLK, NEXN, PDLIM5, CD2, PARS2, XRN2, DCAF5, F10, NUBP1, CTSO, TRIM52, E2F3, VCAM1, NLRC3, PRPF38A, PHACTR2, METTL6, MEST, DNAAF5, CCT6A, MOV10, SCARB1, CTSV, SPATA17, E2F6, TOX, CDAN1, JAK2, MKI67, DGAT2, HOXB13, PBXIP1, BTK, JADE3, ZNF367, HJURP, SMAD9, NANP, H2BC9, EHD2, MAGEH1, SGSM3, CNOT11, SETD7, LXN, ILF2, YWHAQ, SEC22C, NAA20, PCDHB5, XPO5, MAP3K9, SNRPC, NFS1, ANAPC7, DYNC2I2, TOP1MT, SNRPB, RNF25, DSCC1, FERMT3, PRPF19, DNMT1, STC2, SLC2A1, PNPT1, GIMAP4, TULP4, TMEM237, TMEM177, TUBB, SESN3, SPCS3, RPL36AL, TM6SF1, CLNS1A, RBM43, MRGBP, POLE3, PJA2, SRA1, ACACA, MECOM, FGL2, GIMAP7, COX18, CYTIP, RNFT2, PHYKPL, ZBTB9, MRPL9, CYB5D2, GBP4, SNRPA1, DPM1, EIF2S2, MRPS2, TTC17, STX12, TNFSF8, MS4A14, DTX3, MMRN2, CAD, PLCL2, PLXDC2, ATG4C, VAPB, CORO1A, BTC, ERAL1, AURKA, FHIP2B, TK1, GAS2L3, ASAH1, CD27, HINFP, TTPAL, TOP1, ISG20L2, EDC3, GINS3, DIDO1, CELF2, CKS1B, ELK4, YKT6, ARHGAP28, PSMB10, GMFG, CES1, ST8SIA4, CFD, HMGA2, ARHGAP9, LAGE3, SLC2A13, FLT3LG, MRPS18B, COIL, SFXN1, KLF7, HDAC2, RBP4, INPP5A, GLO1, LRRK2, GLIPR2, SRR, XRCC5, EMP3, MORC2, ASPSCR1, C16orf54, INPP4B, LMNB1, BRMS1L, FAM110A, RNF114, C8orf33, CEBPZ, COL4A5, PAPLN, ZNF696, TRAF4, TBC1D7, DOCK8, PARP3, PNMT, LSM14B, KNSTRN, PIK3C2G, PDIA6, PPP3CB, SNX18, PLEKHG4, HDGF, BLTP1, PECAM1, TK2, TMEM219, CDC25B, LNPEP, ANGEL1, DDX51, CCT3, ZNF556, ZNF606, GDF11, NACC1, MCOLN3, SMARCA2, RCSD1, RAB15, ARHGEF10, ESPL1, CFH, PPWD1, ANP32B, TXNDC15, NOL4L, OSER1, F11R, CDK12, GRINA, CDC123, UBE2C, PPP4R2, SNRPE, VANGL2, PRCC, TRMT6, MRPS26, NIPSNAP1, AIM2, U2SURP, ZNF614, GLTPD2, MRPL48, SLIT1, MKKS, ABCF1, MCAT, TADA1, HSPA9, SNRPB2, VTA1, CPSF4, PTGER2, MAFB, SDCBP, MRAP2, STARD7, ZNF8, UBL4A, BEX1, SPAST, CAND2, GNAQ, SPRYD4, SPNS1, CAPN2, LONP1, ASF1B, EIF5A, NUDT5, TROAP, TLK2, TTC14, AHCY, SMIM19, BMF, PPP1R3C, ACP1, LMNB2, CAST, ACAT2, GRPEL1, UGCG, ARHGAP1, PSMD4, GARIN5A, CPNE1, POLR2G, IKZF1, SNTB2, GIMAP2, TBCEL, NT5DC2, CHD7, ZBED11, VWCE, H2AZ1, PUSL1, RAD1, B4GALT3, MLKL, PVR, RITA1, GIT2, CLCN2, CLK4, SUSD6, PHF8, NUF2, TAF4, ZFP64, GCSH, RNASE6, AXL, IKBKB, SEC61A2, WRNIP1, MBNL2, ATP8A1, TRAF3IP3, CC2D2A, GTF2E1, BRD10, PSMA5, CELSR2, TBP, EFTUD2, SLC25A33, POLR3K, CCR2, P2RX7, SNTA1, POLR2K, MCM8, ZNF551, LY86, UBE2J1, CTSF, SIDT1, GNAS, LHFPL2, CDADC1, CSNK2B, PSPH, PSMD3, KPTN, ABCG1, CD3D, KAT2B, NAT9, OBI1, YARS1, TRIM22, MOCS1, SARAF, MS4A7, ZNF7, ZNF740, DAP3, NTMT1, NEURL3, GFRA3, SPRYD3, CAB39L, CHD6, BCAM, RBM8A, C1orf162, KHSRP, TNFRSF11A, CBX4, GABRQ, ADAM17, MTURN, RGL2, DCAF13, FASTKD5, YY1, TTLL4, DHX8, DROSHA, TRIM24, ANGPT1, DNAJC2, RTKN, TRMT44, VWF, EPM2AIP1, RNF26, ENTPD4, ZNF862, FCHO2, ZNF664, TBC1D10C, NPHP4, ARHGAP25, LAP3, SGCE, SOX12, ERH, RCOR3, RNASEH1, TIMM44, NDUFAF7, NANS, SPATA18, NFIB, RAB22A, P3H4, IRF1, SH3BGRL, ITK, NEK1, ZNF649, FBXL17, UBQLN4, RASA3, SASH3, SLC8A1, IWS1, NVL, RALY, ARHGAP30, SSB, RP9, FBXL5, POLR3F, RBL2, REEP4, EIF6, PPP1R16B, CLEC2B, CLSPN, PFDN4, EXOC1, GGCX, POFUT1, NFRKB, SQLE, CENPK, SELPLG, POLR2D, TSN, GBP1, ZNF736, MN1, DNTTIP1, GRB7, SLC5A6, CD52, ARL5B, PIK3R4, PNRC1, HMGB3, AOAH, PSME4, RRM2, TMEM182, HS2ST1, FGD2, ZNF239, CCNE1, DPEP2, DARS2, PTPRC, SAAL1, MTX1, NUFIP1, DIP2C, GIMAP6, DDB1, VCL, ETS1, SLC26A11, IGF2BP3, KLF2, SMARCD1, CSNK2A1, CRIM1, GTPBP4, IFT70A, PIGU, MAN2A1, PIK3IP1, SLU7, TET3, NMB, P2RY14, IGSF3, NAIP, SNF8, PDRG1, MS4A6A, PDS5A, FLOT1, TAF11, AKNA, APOL6, XPC, CHAF1A, PDCD2, TNFRSF19, PARVG, SLCO4A1, PEX5, MFSD1, UBAP2L, ILKAP, MST1R, POFUT4, PBX1, UMPS, STS, XPR1, TPD52L2, ATP11A, CAMLG, NELFCD, NINL, STOX2, TPD52L1, MLF1, MRPL4, TRIB3, EVI2B, DMXL1, IL15RA, CPEB3, PLXNC1, GPR19, NHP2, MAP7D1, RASSF5, GTF2H4, MAN2B2, TDG, FASTKD3, ARHGDIB, FAF1, HEATR1, DTL, HDAC5, WDR7, C6orf120, JMJD4, SLC39A1, SNX5, DDB2, AHNAK, ZNF74, CD84, DTYMK, ZKSCAN7, SUV39H2, WDR90, POU2F1, MRPL45, EFCAB14, TMEM223, NOL10, ADRM1, LRPPRC, PEX3, FAM114A1, ADSL, CSF1R, PAK6, STK35, MPHOSPH10, NUB1, SPRTN, DUS3L, CHCHD2, BANK1, WIPF1, CBX6, CR1, ODC1, TXNIP, MITF, CD59, DACT2, TGIF2, LARP6, BRIP1, ZNF786, TARBP2, VAMP1, RBPMS2, RPP40, PSME1, DNMT3B, PDE4D, VWA5A, DUSP22, ZNF286A, PSMB4, ARHGEF6, C1orf74, TAF2, FIRRM, SEC31B, NFIC, GGCT, RPS21, ZC3HC1, CD6, HMGB1, EXOSC2, RGN, GTF2F1, SGCB, TINF2, RASAL3, ITCH, IPCEF1, MCTP1, FBXO41, MBNL1, MMP28, SP6, SLBP, EVI2A, SF3B4, WAS, AFF4, CYSLTR1, USP43, HNRNPF, LRP8, DHFR, PLAGL2, GPN1, GTF2IRD1, BTLA, ZEB2, PIERCE1, USP53, RAE1, POLA2, HSD17B10, PPP2CB, ZNF326, AP3S1, NUP43, INTS8, NSFL1C, KLHL6, CDK5RAP1, ALKBH2, CRIPT, TRPC4AP, NFKB1, NIF3L1, FBXO38, KIAA1549, BIN2, NUCLEOLIN, NAIF1, CCSAP, PACSIN3, IPO5, KCND3, PTP4A3, WDR1, IL16, NGDN, MOB3A, HSPH1, CPAP, ZZZ3, RIC1, GMEB2, SH2D3C, DNAJC9, DIAPH2, SMG5, ANKRA2, NXT1, NUP155, CD48, PHKB, ESCO2, EPC1, CSE1L, METTL1, TIPE2, CLEC1A, BCS1L, GTF3C2, PFDN2, WDR76, SCRN1, CYP4V2, NOP58, SERPING1, GALNT10, APOL2, CYSTM1, IREB2, GZMK, TRAP1, ADISSP, YTHDF1, PRPF40A, MDC1, USP6NL, LDHA, ADORA3, JUP, IPO9, PSTPIP1, CMSS1, HCLS1, RGS10, PAQR4, PMAIP1, GRHL1, NFIX, PPP1R18, ALYREF, HNRNPDL, PRPF3, GTF3C3, HNRNPLL, SFMBT2, AZI2, ARL6IP5, NMRK1, WDFY4, DZIP1, ATP8B4, MRS2, GINS1, SOHLH1, DOCK10, ZNF594, ZNF765, CIMAP3, MPLKIP, SOBP, CHML, SLC66A3, KNOP1, PYGO2, PXMP4, PPM1J, CFHR2, TOMM34, WDR73, TMX3, POLK, EFHD1, GGT7, CNIH4, BLOC1S3, PKM, GPR68, BZW2, TP53RK, EPB41L5, BCL2, CNTNAP2, ITPA, ENTREP3, SNRK, EFNA1, NOL7, ATP10D, MYBL2, POLR3C, CSTF1, MTRFR, ANTXR2, FCGR2B, RMI1, SCYL1, CD37, TPX2, ZC3HAV1L, TET1, DOCK2, LTV1, DUSP14, NOSTRIN, GID8, B4GALT2, ERVMER34-1, GIMAP8, RBM33, SMYD2, RFC3, MPEG1, CERT1, SLC4A4, CHTOP, RPL34, DUSP12, DCTPP1, GPR18, CBX2, INHBB, GIMAP1, MTHFD1, RASGRP3, CXCL3, MGME1, MAOB, YIPF5, CCR5, AIF1, DHCR7, PTGER4, PIGB, PROSER1, TNFAIP8, C12orf57, TOP2A, RBM17, ACSF2, TTI1, TMEM71, PRAME, XPO1, LYST, IL10RA, UQCC4, RNF146, MOCS3, BLNK, ACTR5, POLR3B, LPXN, PPP1R14A, CKAP2, WDR12

Column: mmc2.xlsx-S9-Table-S9_The_gene_sets_used_in_this_work_for_evaluating_immune_cell_infiltration
Caption: regulators in GC, we collected 1,619 patients with survival information from eight independent cohorts (**Table S1**)  Document S2. Tables S1–S9
Genes (653): DLC1, CDH3, KIR2DS1, NUCB2, NCF1, CD101, IL17F, IL4R, HVCN1, RHOA, RAE1, IL23A, CD207, SPIB, HTR2B, CD37, CFHR3, SELE, LONRF3, CNPY4, RAB27B, EXOC6, CFP, THBD, HLA-DOB, KLHL21, CCL3L3, CD302, CXCR2, IL17A, CTSZ, F11R, CCR7, GZMH, SIRPA, GZMK, KIR2DL2, BST1, ITGAL, SDCBP, FSTL1, DHFR, CCL5, GPR18, EIF3M, COL4A4, CCL3L1, PQBP1, CCL18, HRH1, CBX6, NIBAN3, ALDH9A1, TNFSF14, FCGR3A, SIGLEC7, TMED2, NFATC2IP, NOS2, EVI5, HS3ST1, CCDC88A, CD96, GPRC5C, SH3KBP1, CREB5, CSTA, LST1, TOGARAM2, MS4A2, GPSM3, RNASE2, MINPP1, HLA-DQA1, CHST15, DRC2, PARVG, PIK3IP1, CLEC4A, FUT4, LIPA, CD70, HK3, TXNIP, CHST12, KRT86, CNR1, GATM, MPZL1, KIR2DL1, SLA, BBS12, MAK, NKG7, INPP5F, TLR8, IGF2, FES, CENPF, TBX21, ERBB3, PDE4B, ISM2, CYP27B1, HSPA6, PKD2L2, RRP12, GBP3, CXCR4, SEC14L1, ENTPD5, LRP1, RAB38, CLEC1A, ARHGAP25, FRMD4A, CD14, CD22, CTSG, RCSD1, CSF1, CEBPA, SLC6A4, XPO6, CD3E, TRAF3IP2, MMP15, MMP25, LGMN, GPR183, ZEB2, RAET1E, OGT, BTN2A2, TREML4, ADA2, CD86, KLRG1, S100A8, HSPA4, CD38, SLC35B3, RNASE3, RBMS3, PRDX1, PDCD1LG2, FCGR2C, CLIC3, CLEC17A, HELLS, HSPB6, CYTH1, CCL21, KRT23, SRA1, DAXX, AKR7A3, HNMT, CD3D, LCORL, CRTAM, GNLY, BRIP1, GIPR, DLL4, FABP1, P2RY10, VCAM1, FOXP3, LILRA5, FGF18, IL5RA, MLST8, VNN1, HAL, CD48, SIGLEC9, IGSF6, FOSL1, CSE1L, COL5A3, DAPK2, PSAT1, CARD8, B3GAT1, HIVEP2, FRAT2, ALOX15, TRAT1, CDK5R1, ST8SIA4, DAZAP2, PNPLA6, ASGR1, MSRB1, C1QB, PTGIR, NUF2, IL17RE, CAMTA1, SIGLEC5, CDC25C, BLK, ATP5MG, ARHGAP15, S100A12, GPR25, RUBCN, CCL26, GATA3, SELP, C1orf54, P2RY14, TNFAIP2, FTL, INKA2, TIMM13, HDC, STAP1, DGKH, IL17RA, RNF141, SYNM, APOBEC3A, ANK1, P2RX5, TYRO3, GMPR, MS4A6A, CREB3L4, TACSTD2, SP100, ICAM2, ADAMTS12, ASB2, ASGR2, MICA, FCGR2B, ABCD1, C2CD4A, LAMP2, MFAP3L, METRNL, GRIN1, ABAT, CXCR6, IGF1, DPP4, CCT6B, BCL6, FCRL5, NCAM1, FADD, FASLG, DDX17, ACP5, RPS24, ICAM3, HLA-DQA2, TMPRSS3, MICB, F12, FCN1, EXO1, KIR2DS5, HS2ST1, KRT80, FGF2, FCRLA, ALDH3A2, HAVCR1, CD68, CD40, ANKRD22, CD52, KNTC1, CSF3R, CTSD, CD84, KLHL7, NCR1, RGS16, KIR2DS2, UPK3A, IL12A, IKZF1, IL17RC, KANK2, ADAM8, DAB2, KIRREL3, CEACAM3, BCL2L1, CLTB, FBXO30, CCNB1, TEX264, AHCYL2, LAMP3, KIR3DL2, GNG7, NAA16, CD36, ADGRE1, GREM2, STEAP4, IFT80, RALB, MARCKSL1, AHCYL1, IRAG2, TNFRSF10C, NRP2, NME8, EIF4A1, CD4, FCRL1, ITIH2, ACTR3, RDX, HEY1, ZAP70, OSBPL1A, RTKN2, IVNS1ABP, STAB1, MMP12, RPL37A, CCL4, CD27, BST2, IL2RB, YBX2, DUSP14, CD72, WNT5B, AKT3, LTC4S, C1QC, CD2, CCL20, TSLP, CXCR1, PLAU, DDX55, ELMOD3, SNURF, RGS1, MAPK7, ABCB1, BCL2, KIR2DL3, CCL13, CTPS1, MMD, CD83, IDH3A, ADAM28, PTRH2, MBP, CLEC4C, PSMC4, TCL1A, SAMSN1, ATP5F1A, COX7A2L, ADAMTS3, MYL6B, PLA2G4A, L1CAM, ESCO2, CD180, HDGFL2, CREB1, CDK5, GLS2, GPR137B, CRTC3, TAGAP, FOSB, KDM4C, RETNLB, CEACAM8, NPL, BTNL8, CD209, FCRL2, SERTAD2, CXCL1, DYRK2, RAB1A, MS4A1, TMBIM6, CDHR1, SLC25A37, CLEC5A, CD69, CNR2, CASP5, ITGA4, CD6, ATP5F1B, ITK, CD33, CD3G, ITGAM, CFL1, MRC1, MAGED1, CA2, CLIC2, CCL23, FCRL3, ST3GAL6, CD1D, GPR65, ARL1, C2CD4B, CD19, SLC7A7, RETREG1, TREML1, SMCO4, CSNK2A2, GEMIN6, GASK1B, PDIA4, ADGRE3, ILDR1, PSAP, ALCAM, AIM2, PORCN, FCGR2A, IL26, CD7, TNFRSF1A, RPS9, HSD11B1, ZCCHC2, GPT2, KIF11, CMA1, KLRC1, HIGD1A, LRRC32, IRF1, GPX1, NRP1, BACH2, SIT1, BASP1, TNFRSF17, IL32, MICAL3, ENG, AIF1, PDCD1, UBD, AMPD2, AHSA1, ITGA2B, ETS1, LAIR2, ITGA9, EMP3, TREM1, KLRF1, CHRM3, ITGB4, PHRF1, GRB2, MC5R, CETN3, S100A4, FCGR1A, PRSS23, ATIC, CCR9, DOC2B, NCR2, DACH1, AMT, CYRIA, CNPY3, CR2, ABTB1, IARS1, PTGDR2, FABP5, CPA3, FN1, SPP1, HOXA1, DEPDC5, PHLDA1, UPP1, DUSP6, DAPK1, UBASH3A, GFPT2, FURIN, ACADM, CD8A, CDC7, FCAR, IGFBP5, ADRM1, S100A9, CYP27A1, AKNA, FFAR2, SKAP1, OFD1, CCNA1, EMP1, BTN3A2, LMNB1, DLEU7, ABCA1, TRAF1, GAB3, EIF1, PDCD6, CRTC2, TNIP2, LAMC1, SLC18A2, ACTG1, CSTB, TNFRSF6B, DNAJC12, THUMPD2, CSF1R, CAPG, METTL21A, VNN2, IL18BP, CCR2, C1GALT1C1, DPYD, FUCA1, CD47, GNAI1, TREM2, MARCO, CD200, GABARAP, CD300LB, CCL14, IL21R, CDC5L, CSRP2, GZMA, DUSP2, CLEC7A, SELL, PELO, CD300LF, CSF2RA, CTBS, SLAMF9, HDAC9, PLEK, MDH1, HUNK, RYR1, CALD1, MNDA, CD53, PNOC, NR4A3, CLEC9A, CTSS, PRC1, AXL, CLEC10A, CDA, PDE6C, B3GALT2, KIR2DS4, FST, C5orf15, PTGES2, EGR3, C1orf162, PROK2, NOTCH3, DAB1, LDB3, BCL11B, MGAM, CAPZA1, CD59, CRYBB1, PDPN, ANXA5, B3GALNT1, IL10RB, RNF125, CD109, SLC15A3, CYBB, MPL, RRAGD, CD79B, ATP6V1B2, DBNL, C5AR2, FZR1, FPR1, AQP9, SH2D6, MOCOS, DYNLL1, LRRC42, FZD2, GSTA4, CSF2, PILRA, KIR3DL1, ALDH1A2, BIRC3, CPM, HLA-E, SIGLEC10, FPR2, TIGIT, CCL1, CDH2, PTGS2, STAC, COL23A1, BIRC5, LGALS1, ATP6V1A, DCAF12, CD151, LCK, IL3RA, SAV1, PTGER2, IL17C, RPS7, SIGLEC8, FUT5, LILRB5, SPCS3, GATA2, ENC1, FERMT3, MAN1B1, GPR27
